Paper: PMC12333138
Gene lists read by software from the paper's tables and supplementary files (Rummagene). Names were converted to human gene symbols, whatever the organism studied; row order is not kept.

Column: 12864_2025_Article_11860.nxml-Table_3-Gene
Genes (57): LPAR5, FZD2, MAPKAP1, KDM3B, MOGAT2, LRP2, PIGH, ACOT13, WNT9B, TM7SF2, PLD2, OSBPL10, FABP9, SLC25A27, SMARCD3, PIK3C3, NFYA, LIPT2, APOC3, PAFAH1B2, GPLD1, PLA2G7, ABHD8, DHRS7B, CYP39A1, PEMT, WDTC1, SCD5, MTOR, GDPD5, PNPLA2, COX6A1, HRAS, SREBF1, ABCA13, FABP5, TAF8, TBC1D7, TRPV4, DGAT1, GPD1L, OXSM, VPS51, MVK, APPL2, FADS1, PLPPR5, SORT1, CREBL2, NR4A3, TXNRD1, APOA1, ADGRF5, GPAA1, FZD6, PTAFR, PLSCR3
